Paper: PMC9241446 (part 30 of 50)
Source: Rummagene, which extracts columns of genes from supplementary tables. Genes are given as human symbols even where the study used another organism, and not in the table's order.

Column: DataSheet_1.xlsx-Supplementary_file_1-Unnamed_92
Caption: R-packages limma (28) and clusterProfiler (29) respectively. The gene set libraries for GSEA ( **Supplementary File 1**)  Gene set library for GSEA  Click here for additional data file
Genes (489): ARSJ, PIK3R4, DCN, ARHGEF3, LRRC3, FYN, AXIN2, PDPK1, DDHD1, DRD4, TGFA, CD3G, NFATC2, BMP8A, CCND3, TGFBR1, DMTN, CR1, CTSD, MAP4K4, STAT2, MAP2K7, LAMA4, PTPN11, ADAMTS9, ODAM, ZDHHC14, TSPO, CENPE, ADAM15, DEFA3, NR1H4, MED10, CDKN1A, CCL8, NFATC3, FBXW7, INHA, SNRNP40, VAPB, TMED3, ZNF587, XPOT, RPL8, KCNQ5, KCNC4, SLC38A5, CCL2, RPS6KB2, CD40LG, MRPL1, OASL, OR1N1, ARF1, MYH7, RPS27L, SH2B2, FLT3, PIK3R5, PSMD14, AFDN, TGFBR3, GSTP1, DCTN5, SMARCC2, LAMA5, DVL3, TLR3, DDIT3, CHRM3, CD34, POLR2H, DUSP1, KCNJ3, RANGAP1, EDN3, ROBO2, DDX3Y, PINK1, ITGB2, NUP35, APOA1, CCL23, ADNP2, TGFBR2, NCKIPSD, RPL3, CPNE8, CHKB, TNFRSF14, VCX3B, CIT, TUBA1A, MFSD2A, ZDHHC18, SCN4A, SPTA1, WNT9A, TCF7L1, POLE, ERRFI1, CMPK2, MYRF, UBB, IKBKB, PTGER3, MED19, AP2M1, CACTIN, CXCR6, SETSIP, FCF1, MYCBP, FGG, RBM8A, TCL1A, CPLANE2, NCS1, DHRS11, RPS19, ARL6IP5, TAOK1, CCNG1, RIPK2, RBM22, NDUFAB1, KDM8, TNFRSF1A, DEPTOR, CDKN2A, RHOC, MBD4, ELP3, MMP15, F2RL1, ATP2A3, AXIN1, GHR, PTAFR, VEGFA, UHRF1, LAMTOR1, MRPL51, RNF123, HSP90AA1, KNG1, CANX, TP53I13, TLR6, NUP62, TAL1, STMN2, FOLR1, TTC7B, LTA, B4GALT6, APOE, MBD1, AHSG, MMP14, HNRNPA2B1, TOPBP1, HSP90AB1, IFNB1, LY96, HMGB1, PIM3, FUT8, TCN1, CLDN17, NOS2, CHUK, HMOX2, FBXO11, SULF1, PENK, WNT11, CIAO1, LYN, AP1S3, WWP2, ITPR3, NPPA, NTRK2, SEMG1, TJP3, ALK, RPL38, GABRB1, OAZ3, UBE2V1, REC8, CAMK2B, CCL13, TNFRSF11A, CSNK1A1, CAMKK2, TFF1, HIF3A, H2AB2, SPTAN1, VCAM1, GOLGA2, NFKBIA, PCF11, SHC3, RAD51D, GMEB2, PIP5K1A, MC2R, SETD2, VEGFB, CAMK2A, PLA2G1B, SPCS3, GHRH, WNT8B, GRK3, NDUFS2, ATP6V1G2, BAZ2B, NT5C3A, MT3, SDHAF2, SYNJ2BP, BHLHE41, HBB, PDGFD, ITGB1, OR4F17, DAPK1, MMP17, ALX1, STYXL1, PTEN, BBS2, ACVR2B, TPT1, FFAR2, RARB, PRICKLE1, POLR2A, HMOX1, FXN, GLRA1, CDKN1B, SMARCD3, MECP2, RAB8A, CCNT2, XPO1, ATP6V1C2, TSC22D1, PPP2R3A, CLDN5, MRPS12, PSMD10, IL6, RPS13, B3GNT9, FOS, PRPF31, PRMT2, CD63, PLCB2, MARK2, NLRP11, ATP5F1E, DSC1, CCL5, B4GALT1, JUP, UBE2G1, RCE1, TACR1, TMEM176B, SIRT2, FCER1G, TP63, LTK, WAS, AGFG2, APOBEC1, LRSAM1, WWP1, SULT1E1, RPS6KB1, ELOC, DHX9, SF3A2, ARTN, GHRL, DCTN2, THOC3, RAC2, SGK1, IGLL1, PIK3CA, RNF213, SEH1L, TGFB1, C1QBP, RIT2, RAD21, CHRNB3, RICTOR, SYK, CASP9, CD3E, PPP2CA, ATP5F1C, PRKAG1, DDX25, CA5A, CCL3, ANO6, ATP6V0A2, CCR7, IGL, TENM1, PKN2, CHCHD1, IL1B, ADAR, SGPP2, SIRT4, UTP4, NLRC3, APC2, MAPKAPK5, DAB2IP, NDUFB4, HDAC1, TK2, TRIB3, SLITRK2, OR10G6, ADCYAP1, RBM14, IRAG2, ERBB3, ATXN2, SHH, WHR1, GAS6, CD47, ATXN3, EIF4A3, ERBB2, TP53BP1, PRSS23, CAMK2D, SOX21, EIF2AK3, CLDN6, TULP3, RBMY1C, MRPS33, ICOSLG, CRIPTO3, SEC62, ENG, RPLP0, SGSM3, SEMA7A, DAGLB, G6PC2, UPF1, CCL18, MGLL, MAST3, VPS35, RET, SWSAP1, CBR4, SORT1, TYK2, TNFSF12, CDK5RAP3, NDC1, RSL1D1, POMC, RAB33B, CD36, TWF2, NUP37, TOMT, ATP6V0D2, UBA7, CEACAM1, NFYA, AURKAIP1, PTPRC, MARF1, FLT3LG, IL10, MDFI, PIRT, TAF3, NDUFS3, MTG2, DCC, BMPR1A, RRM1, MED31, BRAF, MAPK1, CLDN10, PIK3CD, KCNN4, MAPT, ATR, IL17D, RAD9A, CEBPB, ITCH, SLC26A6, SCARB2, SNX4, BAIAP2, CX3CL1, CPT2, RABIF, GSK3B, GABRA4, HLA-DQB1, DYNLL1, G0S2, FXYD2, SKP1, DDX3X, CAB39, LECT2, ABCD3, AKR1C1, SNX9, FNIP1, BDKRB2, CGNL1, RAP1A, PAPOLG, SPTBN1, TREM2, ETFB, CDK1, ANGPTL3, ACVRL1, DYNLL2, RILPL1, FBXO10, PRKACA, GLI1, UBE4B, NOS3, UVRAG, RPL36, GTF2A1, TRIM59, CAV1, PTPRG, MIXL1, GDF15, ERBIN, G6PD, ARFGEF1, BCAR1, SORBS1, CCL17, ERCC2, ARG1, SEMA4D, SLC20A1, KLHL12, PGF, NDUFB5, MAP2K6, PSMB1, PTGES3, CCL14, MRPL23, PPP6C, CACNG6, RPS17, TCF7L2, CD46, GPR3, UGT1A9, FN1, WNT7A

Column: DataSheet_1.xlsx-Supplementary_file_1-Unnamed_93
Caption: R-packages limma (28) and clusterProfiler (29) respectively. The gene set libraries for GSEA ( **Supplementary File 1**)  Gene set library for GSEA  Click here for additional data file
Genes (490): POLDIP3, MRPL27, SMIM20, SOCS3, AHSG, PLCXD2, BCL6B, RAP1B, KIT, FLVCR1, MARVELD3, SLC25A28, CD3E, DDR1, ATL2, H2AB3, PAX2, TULP2, TEX261, FMN2, COL4A1, CD3D, ZNF366, FARP1, AP2B1, RAB5C, SAA1, RIT2, DSCC1, LAD1, RPL36A, CSNK2A2, RPS11, UPF2, CCL23, SYVN1, ATP7B, DDB1, ARHGEF9, NRF1, LRGUK, ZDHHC12, HLA-DMB, DEFA4, TAOK1, MAPK4, RCE1, IRAK1, THY1, F5, BMP2, CLDN5, WASL, TAC1, PARP1, MEN1, FOXS1, CDKL1, ZNF335, CCL5, ANGPTL3, ZDHHC15, STX8, IFNGR2, MVP, DKKL1, PRIM2, NF1, HAUS8, MYH3, AKAP13, NFATC2, WDR43, ATP6V0E1, WNT1, RAMP2, DHX9, PACSIN1, GNMT, SRCIN1, GABRD, RAP2C, TP63, CAMK1D, MAP2K7, ANLN, TESC, ACADM, PNPT1, ADAMTS12, SHOX2, PKN3, PGAM1, DCTN4, CDKN1B, TLR5, CAMK2D, BRAF, ZNF580, PIK3CD, BMPR1B, BCL2, RGN, RNF40, CD40, FASTKD3, GINS2, LPCAT2, DDR2, RAP2A, BCL6, DGAT1, PXMP2, SFN, PRDM12, HDAC2, CCDC6, ABCB4, ATP2A2, SLC38A9, PPP2R3C, CSNK2A1, ATM, ZMYM3, VEGFA, TRADD, PLIN5, SRPX, AP1M2, SIX1, DAB2IP, FLT1, CASP8, MRPL52, ZNF586, STAT2, CDK5, NFATC4, LRRK2, ZNF26, SEC13, HDAC3, FER, FHIT, ELOB, STAP1, TNFRSF21, TF, ARSG, CLEC7A, GJA5, TPH1, SINHCAF, SLC24A3, LIMD1, NDUFS2, FLT4, PAK1, LFNG, STAT3, PDK4, CDK5R1, ZNF23, CTRB1, JAK2, DLX1, TACR2, CHRNB2, TIA1, OR10H5, NFIA, BAAT, BABAM1, GIT1, CCL2, PIK3R2, GBF1, RHOC, SF3A3, TMOD2, WNT9B, MRPL13, CCL26, NUB1, ATXN2, NLRC5, AGR2, AP3B1, ATRIP, RAPGEF1, APOE, LAMA3, RINT1, OCRL, OR10G9, RPL4, F9, ARHGEF7, PSMD14, PYGM, TMUB1, NUP188, NLRP14, PTPRH, CLSPN, COL3A1, WWP2, HBA1, RARA, UBA52, PDGFRA, PLA2G2F, GSTM2, DCTN5, TAF2, IKBKB, CSNK1A1, TRIM32, VAV3, SEC31A, ALDOA, MMP9, MTF2, MAOA, PIK3AP1, ZNHIT6, PAPOLB, HNF4A, ABL1, SIRT2, ARTN, NTRK3, SKP1, GBA1, TRPC1, SCAI, ICAM1, BRMS1, SKIL, IL1A, TMEM8B, PTPRR, PCSK9, SNX10, ALDH3B1, HNRNPH3, TASP1, RACK1, POM121L2, POLR2B, NPBWR1, SRD5A3, ADD1, CAMK2B, TENM2, RPS19, CHRM4, UBE2QL1, GSTO2, TRIM5, SOS1, CXCR4, DUSP8, OR4F16, CXCL2, HEXA, RASAL3, PSMB2, KIR2DL4, GATA1, TSC22D3, AGR3, SMYD2, IL22, JUP, ATG7, NUP43, RPS16, DCP2, ADAM12, RPL39, GCN1, RAB8B, RECK, H3C4, CDKN2D, MRPS30, CCL13, IKBKG, PMAIP1, CENPS, CPSF3, GP1BA, ANPEP, FOS, USP39, GTF2A2, BBS1, GSK3A, NOC2L, CETN2, ROCK2, PLCB4, SNX5, AXL, PTEN, MLST8, FGA, ERBB4, HOXC11, SEC11A, USF1, PSMA6, TMEM176B, COX5B, STC1, HCN2, DNAAF11, DLGAP1, GAS6, VCX3A, CYCS, MRPL9, CITED1, F2, OSMR, P2RY12, COL4A2, GALR3, SLITRK5, CCL1, MCCC2, CRAT, THOC6, CBLL1, RPS27A, ZNF234, ENC1, PCSK4, NBR1, TNFRSF1A, PDPK1, FLOT1, SF3A2, ACKR1, CCN1, SOX9, PTPN13, LRRC19, NEUROD1, SCARB1, RAB11A, CDC45, RIPK1, TMED2, WNT9A, IRAK4, RPLP2, PROX1, TACR3, CTSZ, DSCAML1, SOS2, ATP6V0A2, TSSK4, TCEA1, LAMTOR2, B4GALT2, PLPPR5, GSK3B, SPHK1, PIK3C2G, NPPB, EEA1, TAC4, UBA6, PELI1, MYH8, ANO3, SRSF11, TENM1, TSGA13, OSM, HBEGF, CASP3, FIG4, IGL, ATXN7L3, BMP7, ORC5, PRMT8, WT1, POLR2I, IFNG, YTHDC2, RCC1, PPP3CA, PRKAG2, PLEKHO1, U2AF2, GLUD1, STXBP5L, MAP4K2, NDUFB3, RPP25, CCL16, NLRP2B, TSC1, CHKA, CDKN1A, OR10Z1, CCNE2, MAST2, NOVA1, PSMD13, EFL1, WNT11, CAMK2A, ADAM17, CTF1, MARCHF2, CA6, ENPP1, LRRC4B, PLD2, PIK3R3, BCO1, PTPN23, NDUFAB1, GAB1, MMP16, MAGT1, MED30, SLC25A6, NGF, SGPP1, PRKAG1, RAD23B, DPP6, MRPL20, POLR1C, SLC5A10, EHMT1, PSMB3, NPAP1, PPP2CA, HNRNPH1, B3GNT8, DENND1A, RPL37, CDKN2B, NDUFB8, ELMOD2, TMEM59, SUDS3, F2RL1, TRIB1, GSN, CLIP3, CSRP1, ARF4, MEF2D, SIGLEC1, UGT2B28, ELP1, TRIB3, CXCL12, ACVR2A, ELOF1, MTOR, SLITRK6, PSMD12, TNFSF11, NEO1, ERO1A, TBC1D5, PSAP, NFATC3, PHLDA1, IRF1, RPS6KB1, NPM2, YTHDC1, ARF1, RAD9B, SMG5, TUBB, YWHAZ, DEFB106A, CCL7

Column: DataSheet_1.xlsx-Supplementary_file_1-Unnamed_94
Caption: R-packages limma (28) and clusterProfiler (29) respectively. The gene set libraries for GSEA ( **Supplementary File 1**)  Gene set library for GSEA  Click here for additional data file
Genes (484): UQCRH, RPS27A, FARS2, KIF15, POLR2J, SNX2, RYR2, ZNF233, PLCB2, GSTO1, RAP2C, AXIN1, ANXA6, TNK2, WNT7A, LPCAT1, METTL3, MAOB, LRRTM1, UGT1A5, XDH, MDM2, DDX11, PRKAG1, ITCH, TIMM8B, MUC5B, CD3D, C1QC, MMRN1, GATA2, DYNLL1, CHRM1, ARNT, RPS15A, REG3A, TLE3, GPR132, ITPR1, NLRC4, TCTN3, DEFA1, CTF1, TLR3, CTNNB1, ALDH5A1, PROX1, MARCHF1, CEP164, CLDN4, EPPK1, CCNE1, NUP35, ARRB2, CXCL8, LILRB1, APOA1, HUS1B, VRK2, DCN, RACK1, BCL3, LTBR, RRS1, HNRNPH3, ITPKC, PGAM1, CD19, CA7, VASH2, DISC1, PRIMPOL, PIK3CD, TESC, SMG1, RPLP1, NTRK1, CCL19, LCK, CACTIN, PDE11A, SEMG2, CLTC, PPP2CA, GALNTL6, HCRT, PLEKHO2, PKM, CXCR4, TRIM6, BMPR2, ATM, OR4F15, C2, PQBP1, PSMA7, SUMO2, NR6A1, FN1, TNFRSF1A, HRH3, TNNI3, PTPRC, WNT9B, BRIX1, DNM2, CCR5, VRK1, PLCB4, FFAR3, LAMTOR5, CR2, PSMB2, FCHO2, CD14, GSTM1, ZMYM4, OR5V1, PRSS23, OPHN1, IL18, PLOD2, MMP14, HACL1, LTB4R, BARD1, ACVR2A, RPS19, P2RX7, UBR5, IMMP1L, CTSC, TCF21, ACTR1A, PRKG2, PINK1, HMGB1, EEF1E1, ERCC3, TBC1D10A, DGAT1, SHMT2, AREG, DEFB110, KCNMB3, CXCL1, PRKAG2, FMO1, H3C6, PPARD, PLD6, GRIK4, CDC42, NDUFA12, BCAP31, ADAM12, FAS, ACHE, TPCN1, ZNF473, LAMA2, LELP1, CLDN16, LDB1, MBD2, H2BC26, SULF2, ITGA5, RHOQ, GZMB, PRIM1, HNRNPA1, FCGR3A, CCL22, ZMYND8, CDKL2, DAPK3, CSTF2, CDKL5, RAB6C, CCDC8, TNIP2, WWP1, COL4A5, IMPA2, ANKRD1, ALAS1, MSTN, ARTN, MLKL, EHMT2, OR10G8, CRABP1, ELMOD1, LIMS1, MRPS12, RAB11B, UBE2E1, FCER1G, LPXN, DCTN4, IL21, URI1, MGAT5B, H2AB1, RNF152, ZP4, PTPRJ, SEMA3C, ALS2, CDKN2A, CYP8B1, BRAT1, CCDC85B, SPATA2, KAT2A, PSMF1, NUP107, NELFB, LMAN1, GHRL, HCK, PAX5, MRPL50, HOXC10, SLC25A5, RCC1, GALR2, WNT8A, GABRQ, PLAGL1, TENM2, LYN, IL1B, CCND2, NDUFS1, VEGFC, POFUT1, CP, NRG1, LGR6, UPF1, GHR, PPP3CA, RYK, RPL36, COL5A2, RPL37, MAPK3, PRMT9, PRIM2, PYGL, PDK3, SOS1, DUSP12, DHX8, TAL1, DIS3, SIPA1, TMEM64, CDK5RAP3, PPARA, B3GNT7, ATP5MG, NR1I2, PPP3CB, IKBKB, LDHC, MPZL1, KRAS, TRIB3, RAB33A, TULP1, SLC66A2, DUSP10, CD63, NEUROD1, GIP, MESP2, CHRNG, DDX46, PKN2, NXT1, OFD1, MALT1, DDX5, SERINC1, MAP4K2, IRAK2, BRAF, SIRT1, CYCS, C1QBP, CSF1, TP53I13, ELAVL1, SKP2, PPP2R3A, IL1A, NPM3, ZNF28, TMEM250, TIMP1, GIPC1, DDIT4, SRSF5, NPPA, BID, CDC40, SPTBN5, NLRP10, ADAM10, TAOK2, DSC3, IFIH1, GSK3B, PRKACA, FABP7, RAPGEF2, MIOS, ATP2A1, TRPS1, LAMA1, TNFRSF11A, GNGT2, WNT4, MEF2A, CTDP1, RPAIN, AKAP8L, PLCB3, PLCG1, SGPP1, SLC5A11, MRPS31, WNT2, RNF217, TGFBR1, TPT1, TOMM34, DMAC2L, CAMK2B, ANO4, NFATC1, UBD, CCL5, RAPGEF3, BMP5, SHC4, BNIP3, GBE1, RALBP1, LIAS, ITPR2, MS4A2, LRRK2, RPTOR, ORC2, ZBTB10, POLN, TGFBR3, GLI1, RPL36A, CDK5R1, SYVN1, TLR2, RBX1, SPCS2, NDUFA13, CHUK, CEBPB, ATP6V0E2, NEK1, NDUFB7, TNFSF10, BDNF, DRD2, TBXA2R, RET, HNF4A, ERBB3, F2RL1, NCBP2, CD40LG, NRCAM, DDHD2, AGL, ADAM17, PTX3, RUNDC1, PLAAT3, RIT1, SLA2, SHC3, UIMC1, NEUROG1, EIF4B, CSNK1A1, SCARB2, PLA2G2C, ZNF462, NDE1, RPS16, NFKBIA, ME1, KAT6A, GATA4, IZUMO1R, GCGR, C1R, POPDC3, DCTN1, TGFA, LRRC15, PIK3C2B, COX7B, GLRA2, GBA1, NBR1, CCNG2, CD40, ZEB1, TERT, ADIPOQ, RIPK1, JUN, MARK2, LGR4, LRRC4C, CITED2, RARA, STAB1, PICK1, CDKN1B, MAP2K7, RYR3, LRRK1, TIMP3, NLRP13, TOMM40, ZNF468, UBE2G2, LMAN2L, DLGAP1, ARHGAP27, CCR1, THBS1, GABRB3, CUL4B, CENPF, CDKN1A, AIFM1, UTP3, FOXA2, RPS10, RAB2B, USP15, NCAN, CAV3, ATP7A, STAT1, SPHK2, MTOR, TP53BP2, CTSO, CAP2, TLR4, PLD2, PYHIN1, MFSD2B, BMPR1B, RPL7A, CENPW, MMP19, LMTK2, RPS15, RDH8, COL4A3, F7, NDUFB4, MAPK9, TLR9, IL3, RAB8A

Column: DataSheet_1.xlsx-Supplementary_file_1-Unnamed_95
Caption: R-packages limma (28) and clusterProfiler (29) respectively. The gene set libraries for GSEA ( **Supplementary File 1**)  Gene set library for GSEA  Click here for additional data file
Genes (461): PDP1, NEFH, MMP12, PRICKLE1, SRC, ABCB11, AGR2, MAPK1, TMED10, GAS6, GPAT2, ARPC5, SOCS2, FADD, KPNB1, U2AF2, CRIP2, NUP35, PCSK9, VIPAS39, LDOC1, SF3A1, SLITRK4, AEBP1, ITGB1BP1, BBC3, IL2, LMOD2, AADAC, TMED1, SF3A3, NR1I2, ARNT, HSD17B11, HNRNPH3, BDKRB2, PIGK, PIM2, CTSK, RANBP3L, COL4A4, MRPL4, TLR3, ASIC5, ZNF335, PKN1, ST8SIA6, NFATC3, POLR2A, KIF17, DUSP3, ELAVL1, UBE2C, OLFML3, CR1, BMX, B3GAT3, GPRASP3, ALMS1, MBD1, ZMYM5, SOCS4, DDX46, HRAS, CNTN1, GNGT1, COX15, PRKG1, SPZ1, RHOH, RPL7, PIKFYVE, CD46, VASH2, TRPV2, PPP2R2D, MAP1S, CD3E, TENM3, AKAP12, SEC31A, CXCR3, WASF1, POLR2K, ERO1A, CTNNB1, MYOG, CHRM2, MT-CYB, KIF14, C1QB, GSK3A, WNT6, OR5C1, OFD1, GSK3B, ITPR3, CHUK, CCND1, RNF216, CD58, CASP9, CCHCR1, VRK2, FBXO10, LDB1, JAK2, MTDH, KLKB1, BMP2, ATR, TACR1, PBRM1, IL1B, WNT11, IRAK3, RPA2, PRKAG3, NEUROG1, CDKN1B, ITCH, RSPO3, DDB2, GAK, ZAP70, PHF19, HYCC1, USP14, GBA1, SNRPA1, FHL2, RPL9, MAD2L1BP, PLOD1, PPP2R5B, MTX2, PPP6C, HRG, MRPL57, CDKN2A, UBR4, CD14, THBD, SOD1, TGFBR2, P2RY1, RAB10, PYDC2, CDK2, DAB2IP, BMP7, SNX10, HAND2, RPL10A, RPS15A, IL12B, PYGB, PLA2G10, DOT1L, GLI1, IKBKG, RAP2A, ALOX15, PNPLA3, NDUFA13, ELOC, EPGN, RAPGEF4, A4GNT, KDELR3, SERPINB1, SUMO1, TIPE3, LY6G5B, POT1, UBR2, MRPL24, MGARP, VN1R1, EDN1, ZMYND11, RRAS, C1QC, PTPN23, TYK2, RAB33B, MBD4, RPL39, IRF1, RAPGEF2, MAP4K3, HMGA2, DDR1, HMGB2, RPS18, CCR7, PPP2CA, TXNRD3, USP8, FMO1, RPA4, AGTR1, PLS1, CUL4A, KCTD17, HSP90AB1, AIF1, STK4, PSMD14, KIT, GALC, MNDA, MAPK8, CCR4, WAS, LAMTOR4, DCPS, TRIB1, TESC, CD74, NUP107, CRLF2, HNF4A, MKI67, TBC1D4, ZNF230, PRMT5, TCTN2, RPS10, WNT7B, SWI5, KLF4, NDUFS1, TCP1, HOXD10, RICTOR, CDKL1, RAD23A, PGAM5, H2AB2, TNFRSF18, CPT1C, BMPR2, NDUFB6, SNX6, PRL, IMMP1L, ATP6V1H, AP1S2, PLCB2, GRIK5, EXTL3, QSOX1, HSPB1, SHC4, BCKDK, AP2A2, TGFA, PMAIP1, LTO1, TAOK3, WNT4, SQSTM1, CCL11, MEN1, BRAF, LYN, COIL, NR1I3, SLC18A2, TBC1D1, ZDHHC17, RDX, RPL38, DCC, ATP2A2, CLDN15, CLDN9, CLCF1, ATP5ME, NLRP12, GABRB2, IDI1, PDCD5, CCNT1, EIF4EBP2, WNT3, BMP6, BMI1, PAIP1, ALB, DEPDC7, DLAT, LIN37, RNF41, RYR3, EHMT1, TGFB1, HSD17B14, AP3S1, RXRG, SCN4B, SHC3, SPHK1, ORC1, SPCS1, CDKN1C, HIF1A, ANO1, NIPA1, LARS2, SPCS3, CCNYL1, LINGO1, EP300, SOX17, APOE, WDFY2, RPL36, PIGQ, CPS1, ADIPOQ, NTRK3, PIK3R2, PPP3CB, SYK, ROBO1, JUN, MAPRE1, PSMF1, FURIN, CAP1, PRAME, SLC40A1, GCNT2, CCL4, ACVRL1, DECR1, DCTN1, WNT9A, SHC1, ARHGAP29, ANKRD1, SPX, SORBS1, DERL2, NCKIPSD, THOC5, MTOR, RPS14, CATIP, MAP2K6, PABPC5, TAOK2, SNX1, EBAG9, ITGAM, SINHCAF, TYRO3, IL1A, PIK3C2A, NEK10, SFN, NDUFB8, VPS4B, PGK1, TAP1, MMGT1, RBPJ, SCARB2, POLR1E, TNFRSF13C, WNT9B, CD34, TLR2, SAMM50, CKB, CD3D, MEF2C, MYH4, SCYL2, TTN, SLC4A4, CLOCK, CSTF1, USP9X, SORL1, PELI2, SOS1, IKBKB, FOS, SIRT1, SRSF6, SGF29, C3, PIK3R6, PIK3CB, SLC8B1, RAB8B, WRN, CACTIN, PPT2, GRK5, GZMB, AKR1C3, RPS27A, PER2, CDKN1A, LAMA5, SULF1, PLCB3, ATP7A, MAOA, POSTN, SKP1, PPP1R13B, FPR2, AREG, FPGT-TNNI3K, TLE5, LTF, PGAM1, TNNI3, NUP43, RIOK3, SORT1, CRB2, PER1, FCGR3A, NFKBIA, SLC8A2, CELF2, MED13, TAF13, POLR2J, ORM1, LAPTM5, PSMA4, EIF5B, WNT1, CENPF, PSMB8, TERT, CAV1, NCBP2, PLCB4, RARB, SOX9, TNFRSF11A, RALGAPB, PTPRA, CD28, EPHB1, MBD3, PLCB1, IL33, KRAS, H2AC25, RPL30, TCFL5, NDUFB3

Column: DataSheet_1.xlsx-Supplementary_file_1-Unnamed_96
Caption: R-packages limma (28) and clusterProfiler (29) respectively. The gene set libraries for GSEA ( **Supplementary File 1**)  Gene set library for GSEA  Click here for additional data file
Genes (466): GALNT9, AREG, CCKAR, OR7G3, BBC3, DCN, RPS15, TMOD1, NUP42, APOC2, TMEM14A, SMG1, PRDM10, MRE11, HNF4G, WNT9A, TSHR, CEP131, ARSH, TLR1, GNGT2, PHF10, APEX1, ADAM10, DHX58, FKBP1B, NR1H4, BRPF1, THBS1, NKX3-1, CAMK1G, METTL3, NRG2, PIK3CA, TNFRSF1A, ATM, PPP3CA, SHH, PROX1, FOXJ1, NDUFB7, OR52A5, ANG, NF1, DEPDC5, GAA, NEUROG2, UNG, TLR7, LMOD1, PRKAG2, RHOJ, MAP2K7, NXN, FOXC2, IL1B, PRPF19, THOC7, CCL11, COL4A3, ANKRD54, FMO2, ROBO2, SNX8, UBL5, MED12, RAB6A, TIMP1, DDX25, FXYD1, RACK1, CCL19, OGFR, CHUK, GALNTL5, GLUD1, HDAC9, PTPRT, GAL, POLD1, IL5, RAP1A, GRIK2, WNT16, MDH1, MYBBP1A, FMO3, NFATC2, PYGM, INSM1, CD33, PTH, NRP1, OTX2, TXLNG, RAB7B, GAPDHS, CEPT1, RPS6KA5, B3GAT1, MRPL58, AURKAIP1, PRELP, AUH, F2, VDR, IFT122, SOS1, INS, CDKN1C, SOX7, WNT7A, DLX5, MT3, CCL21, RAB2A, ADAMTS1, SLC18A3, RB1CC1, RAPGEF3, MMP9, NCOR1, TMEM33, ROCK1, EPHB3, TNFRSF11B, PLA2G2D, RPS11, CD36, TRAK2, PPP3CC, CYC1, NDUFA10, RPS27A, TAOK3, JUN, COL4A6, KIT, ATAD2, CAMK2A, CD3D, ORC4, SPSB4, PSMD12, MTDH, RPS13, CACUL1, CITED1, GABRB1, TPCN2, TNIP3, EPS15, PTH1R, WRN, RPA3, POLR2B, RAB11A, PIGW, TRIM8, STAP2, PGF, TCTN1, SEMA4G, ANXA9, MAP4, CA9, FURIN, MDFI, OASL, MUC5B, PLCB3, PDE2A, PPP2R2C, AXIN2, SPIC, GRK2, PHF8, TGM3, DERL1, POLR2L, CENPF, SCN11A, MYO1C, RAP1GDS1, CD55, DNM1, OR4A5, SUZ12, GPAM, RP9, UBR3, CDC25A, UHRF1, CRK, ARHGEF6, FCER2, DYNLL2, PINK1, NT5C2, TGFB3, TRIM32, WNT2, WHR1, CD44, FPR2, RAB14, GAB1, MTOR, MET, MAP4K1, GHRH, HRC, GLI1, TNFRSF13C, RAC1, TCF7L2, F8, IL10, DSE, RAB11B, MBD1, PHF12, STAB1, SYK, EOMES, PKD2, TNFSF13B, PNRC1, RAB18, SEH1L, TMSB15B, NDC1, UGT1A9, PNCK, P2RY1, ATRX, NCKIPSD, EXD2, VDAC1, IL33, PPARA, TNR, RPL32, RPTOR, PDPK1, SPATA6, PRKACA, NPNT, TLE5, PSMA5, MBD5, CLDN16, IGLL5, LARP4B, AKR1C3, ATP2A1, TACR2, POU5F1, IRAK1, LCK, USP34, DCDC2, BCL9L, MAPK7, FAF1, XAB2, LYZ, FOXA2, MYH6, HMMR, ZP3, RPS17, DHRS2, WWP1, IKBKG, MSMO1, ELL, PTPRD, ACADM, MAPK9, TSPAN10, GCHFR, CLN8, TBC1D4, NOP56, ALOX15, RPL37, NUP188, DNM1L, H2AC20, KCNQ2, NEK4, RNF126, SF3A1, HRH1, CLDN14, TIAM1, NPBWR2, UGCG, U2AF1, GABRP, SEC11A, SHC2, RARA, IL9R, SLC5A10, KRAS, ANGPTL4, ERO1A, LRRK2, BMPR2, RPS4X, LTF, SERPINB1, PALM3, PTEN, RPL36, ABL1, GSK3B, KAT5, CCR3, ATP5PO, MEIS2, GOPC, DACT3, VPS35, PRC1, WNT9B, EIF4A3, BID, ZMYM6, TSC1, PACS1, CDC6, RPL39, NEUROG3, CDKL2, IFT25, RPS6, COL5A1, PTPRC, APOA1, FXR2, LPIN1, MT-CYB, NDUFB2, CDKN1B, IGL, ECE1, TGFBR2, TLR6, NTRK1, IKBKB, SLC24A2, GOLGA2, ATRIP, ZNF471, DEFA1, PLCB1, EPHB2, NDUFB5, AP2A2, CRISPLD1, GSPT2, AP2A1, CRLF3, ZFP28, DAB1, SOX21, CDKN1A, PSMA6, VPS39, CCNE2, YWHAG, ZDHHC18, PPP3CB, PGS1, SERINC5, ROR2, ITPR1, RPL35A, TIPE3, GBA1, TBC1D30, MEF2C, PPP2R5A, NUP54, RGMB, DTNBP1, PER2, C1QB, SHC4, BLNK, SMG8, TRPM4, FITM2, CTLA4, LTK, FFAR2, ASNS, WDR46, SETD2, ADAR, SIRT2, CASP6, CAMK4, ADAMTS7, DUSP10, CCL3, MAP7, HAP1, LAMC1, ATP6V0A2, CD86, SGSM2, FGB, PCSK2, DMD, PGAM5, RBM8A, SCARB2, GPER1, PNO1, ADRM1, PTER, SLC24A3, LAMA4, CENPS, NUP35, INSRR, NXT2, MAPK3, VRK3, CCBE1, MAPK8, RPL36A, NCBP1, WDR19, PAPOLA, CLDN8, FARP2, ZNF443, FN1, DAB2IP, GLB1, C1QA, PAX2, RAB8A, MCTP1, TOMM34, RPL38, CCL18, CREBL2, B3GNT6, SLC8A3, CXCL13, HIF1AN, SHC1, CACTIN, ERBB4, BRCA1, PIP4P1, CCL24, GDF10, CD40, AEN

Column: DataSheet_1.xlsx-Supplementary_file_1-Unnamed_97
Caption: R-packages limma (28) and clusterProfiler (29) respectively. The gene set libraries for GSEA ( **Supplementary File 1**)  Gene set library for GSEA  Click here for additional data file
Genes (456): RPTOR, FOXJ1, SDHD, YWHAZ, IL6, H2AC21, ATM, REST, ONECUT1, AGR2, PPP2CA, HNRNPA2B1, HCST, APOA5, NCOA6, PLCG2, TUBA1A, RPL36, PLA2G15, ARPC3, CTLA4, ANO2, AFF3, PPP2R1B, DDX31, RPS14, TTC7A, G6PC3, DBNDD2, CACUL1, SHH, MAP4K4, INSM1, CLDN15, EPHB2, SCN5A, PTGS2, COX10, RYR2, CYLD, MTFR1, PYCR1, GBE1, H3C7, GCFC2, CA9, HLA-DQB2, RET, IP6K2, PSMD10, POLD1, TC2N, SPCS2, ALK, BID, ENG, PRKAG2, AGGF1, FURIN, CALY, CCT7, B3GNT5, TAC1, DOT1L, ARHGEF4, TMED2, DHX9, FXR1, C1QA, RPL35, RRAS2, ATP5F1B, ACADL, IKBKB, MAOA, TRIM25, IL1B, PRP4K, EMP2, USF1, PKD1, SIX3, MRPL28, NOS1, RAB3GAP1, POLR2K, ZNF804A, U2AF1, ASIC2, GSK3B, PDPK1, SHC2, FMO3, CD46, SYK, IRAK2, PAOX, ATP2B4, CX3CL1, DYNLL2, AP2B1, GFM1, CD47, TF, ERBB2, MBD5, IL6ST, THPO, PSMA2, CDKN1A, ARHGEF2, CTCF, CAMK1, STK33, NLRP11, TBC1D3B, WNT16, KRAS, RPH3A, ABCD3, SNX8, PSMA6, UBE2G1, RAPGEF3, WNT8A, VPS51, ROCK2, ATP5PF, KIDINS220, COL4A2, ARHGEF7, AP1G1, WNT4, MAP3K2, SIRT2, UBE4A, RPL23A, NDUFA11, NDUFA13, P2RY12, SUN2, LRRC19, HLA-DMA, SLC24A5, NDUFB6, OR7G2, KIF14, IER3IP1, TNFRSF13B, NEDD8, A1CF, CTSK, GHRL, CD48, ELAC2, TXNRD2, MRPL11, DNM1L, TNFRSF11B, PPARA, STRADA, HMGCR, ATIC, WDR35, DERL1, PHACTR2, IKBKE, PDF, ITGB1BP1, HEXA, MRPL21, PPT2, DRD1, LY6G5C, H2AB3, KCNMB4, RAB11B, INS, MYBBP1A, ACAN, LAMA1, TBX1, PARP6, CD27, FCGR1A, DHX8, DDB2, PHYH, NEUROG3, MBD2, SERTM1, GPAT4, KRT16, CRTAC1, PTPN21, AHSG, PLA2G2A, BMP4, ZDHHC15, CORIN, PPP5C, CCNE2, RPS15A, LRRC15, ADAM10, STK36, TEAD1, ANXA9, FAM161B, PSMD14, IFT54, CCL1, BIK, PLIN5, CRB2, EDNRB, CD52, DUSP5, NR1I3, FCGR2B, NFATC4, HRAS, TIMP3, BTG2, FOXC1, RPL18A, ALDH1A3, PFKM, THY1, BRCA2, AGTR1, APOE, PIGZ, CASP12, RANBP2, ZNF26, RHD, RTN3, GNGT1, CDK2AP1, TBC1D21, TERT, ANGPTL4, CAMK2B, PPP3CB, AXIN1, ZNF470, IKBKG, SP1, KIAA0319, OR7G3, CHRNB4, KLHL9, RARA, TAOK1, RPA1, POU5F1B, AKR1B1, NIBAN1, YWHAQ, HAVCR2, DAB2IP, CCL20, POU4F1, GIT2, ADRB2, MBD6, ATP13A2, MOS, HDAC8, ABCC10, NFATC1, ILK, KBTBD4, PNO1, PSRC1, SPAG9, OLR1, IL1A, RSRC1, VN1R2, SFTPD, PLCB4, CYP17A1, RIPK2, FAP, MID1, NDUFB4, ANGPTL3, SEC31A, AMTN, GRIK3, CAPZB, DHRS1, RAC3, RAC1, RERE, AUTS2, IL4R, RERG, LTA, SOCS2, EIF5B, CEP152, MRPL23, SIPA1, SPPL3, POLDIP3, MBL2, SGK2, PSMA7, ARFRP1, TP63, NOP53, MAPK9, SHC3, POLR2C, RICTOR, PRKAG3, GLI3, SNRNP48, CD14, TSC1, SLC5A11, TBP, RPS10, IFNB1, NR2C1, MAPK1, SHANK1, RAP1B, PLPPR5, THOC2, SLC22A10, HLA-DRA, ADAM17, SOCS1, RPS6KA5, CD40LG, TNF, DDX42, AP2A1, MAP2, CXCL10, TYK2, HAUS5, BMP5, PYGL, CDKN1B, PLCB1, PLCB2, IL18, ITPR2, ANKRD1, ATP5IF1, CD36, GOLPH3, HHEX, SHC1, LRG1, C1R, DCP2, PWP2, TBX5, MEF2C, MON2, DSEL, IFNE, SGSM1, THTPA, SETD6, SOD3, PCBP2, RAPGEF4, VEGFA, FLT3LG, NRP1, SPIB, TENM4, PAG1, NR5A1, PIK3CB, MARVELD3, MBD4, NEDD4, MAPK8, VASH2, DMTN, GFM2, CNOT4, RPS6KA3, COL16A1, RGP1, MGLL, TICAM1, CRLF2, CAMK2A, RIPK1, HNRNPA1, DNM2, PPP3CC, RAB6B, NCOR2, MAP2K6, CLN6, TGFB2, APCS, EMP3, SRSF7, HEYL, MED14, CCL17, CASP8, TOPBP1, SH3GL2, CAB39L, XPO1, EEF1AKMT3, SMPDL3B, SLC44A4, ZNF503, SPTAN1, ARSL, PPP3CA, IMPA1, PIK3R3, PKN2, RPS19, UBA52, ANO1, MRPL55, RPS6KB1, PLCB3, TAF12, ARHGAP29, TOP2B, GLRA1, KLK8, NECTIN1, ARHGDIA, SDHC, MAPK3, PTPRJ, MIA3, ITGB5, GPR55, MEN1, CAMKK2, ASH1L, TIAM1, SLC25A4, RAB8A, AFF2, NUDT16, MT-ATP8, PRKAG1

Column: DataSheet_1.xlsx-Supplementary_file_1-Unnamed_98
Caption: R-packages limma (28) and clusterProfiler (29) respectively. The gene set libraries for GSEA ( **Supplementary File 1**)  Gene set library for GSEA  Click here for additional data file
Genes (452): RPL8, TMOD4, PPARD, CCL11, CCT5, NDST2, RRP12, NPNT, SAP30, SLC29A3, CDC6, U2AF2, GCNT2, NFKBIB, CDIPT, RANBP3, PIK3CD, TIAM1, NR5A2, TBXT, PTGS2, PIK3CB, SRCIN1, DUSP11, ROBO1, SPDYE1, CD36, WNT3, PSMF1, RANBP3L, ALDH1A2, PKN2, BST2, PSMA8, OR7G2, PIK3CA, ARHGEF5, TTC7B, PARP4, FADD, C1R, PLCB1, VEGFD, GAB2, PCSK1, XCL1, UBA52, PGK2, BTG2, ZDHHC16, UBE2E2, RPA2, CCNE1, NOS1, ITGA9, PLCB3, VAC14, SLC4A4, KGD4, PDCD2, AREL1, B3GNT4, CDKN2C, ACTL8, CCR5, DMBT1, CCL15, RWDD3, PSMA7, NEDD4, SHH, USP19, UNG, SMG6, POLR2D, GATA1, RAB13, GTF2H1, PRELID3A, FCER1G, TENM3, TCF7L2, PAX9, IL6, CDK6, RAD50, GFRA2, PSMG2, RPS10, PTGER4, SNX9, CYCS, SRR, HAUS4, ING3, TNKS, ADRA1A, TSC2, ATP2A1, PIK3R3, FABP3, SP1, RIC1, SKOR1, CCL19, GID4, COX7C, WNT8B, CEACAM6, PARK7, ADAMTS7, VN1R3, HRK, MRPL27, MC3R, ARPC4, H2AC20, POLD2, KIDINS220, ENSA, SLC25A17, ITGA2, NUDT21, M1AP, HMGB1, SIRT1, EIF5B, PKD1, PLP2, FGG, DBNL, SLC25A24, PEAR1, GPER1, RPL34, ATP5IF1, STRADB, NTRK3, VAPA, CASP9, IKBKB, RAPGEF1, IL4, JAK1, LTF, TP63, NDUFA13, ERBB2, AXL, ZNF121, URI1, LLGL1, PPP3CB, RPL39, CALR, MAPK1, JAK2, SUMO2, RAMP2, MMP14, METTL14, LRTM1, HRAS, TNFRSF25, BMP6, SRSF10, PAK5, RRAS2, SCN3B, LIG3, RPL37, DNM1L, GYS1, C1S, LAPTM5, ZFYVE27, CTSK, IKBKE, ZRSR2, TBC1D20, TRIM5, LRPPRC, GSTO2, SCRG1, ATP5PO, PDK3, LGR6, NR1I2, PTK2B, CPE, PRMT6, TMEM138, PDE4C, MTRF1, RPL35A, ZMYM1, ZNF461, MAP4K5, HHEX, CD40LG, RTN4, CTNNB1, CDK1, PQBP1, APOA2, ANKMY2, DHRS2, ARHGEF2, NFATC1, TBC1D1, CDK7, CD3E, LAMTOR1, PSMA6, AIM2, PHLDA1, RPL7, MYH7, FAS, NLGN1, MCM8, SDHD, PLA2G1B, ANGPTL3, CAMK2B, MAPK3, GSTP1, MAPK8, XCL2, TBC1D2, NUP42, RAB8A, NLRP10, CTSL, MEIS1, CPLANE2, DUSP6, IRGM, SKP1, CTSH, IMPACT, CHRM5, PTPRD, CHUK, GNMT, CNTRL, GNGT2, HLA-DMB, IGLL5, NNT, ECM1, CAMK2N1, BBS4, CEBPB, CASP8, VMP1, ARSF, CMKLR2, HLA-DQB1, AP1G1, TAF15, FGD1, IFIH1, AIFM1, RAP1A, ACVR2A, IL20, EPGN, ETFDH, ORC3, RYR2, WNT9B, AMIGO1, RDX, MYO1D, MYOZ1, RNF145, PIGY, PTAFR, RHOA, CAMK1, RAB30, GFM1, ARHGAP27, INHA, LIAS, ARRB2, OAT, GNRHR, CYP2J2, NUDT4, MRPL3, SEC61A1, RPL38, PPP1R12C, KCNJ1, NEFH, CASP7, EP300, CENPE, CCL8, DAAM2, PNPLA2, FBXO45, VLDLR, TRIM32, NR1H2, MARK2, BCAP31, ERBB4, RHOG, PIGH, MAP3K20, TMEM158, CAMK2D, FMO4, CAT, SH3BGR, CLN5, SOS2, DET1, CDK5R1, ITGB2, ATP11C, VEGFA, STAMBPL1, MRPL32, SHC4, NUP37, TLR4, PPP1R3B, NPAT, CD44, CXCL11, GLRA2, CR2, HILPDA, POPDC2, MAP2K7, CYLD, ACADM, CTNND1, NFATC3, YWHAE, AVPI1, RPS13, DLC1, TGFBR1, PDK1, DRD2, CSRP1, IGLL1, KLHL25, EIF4A3, MBD3, LRRTM4, KIR3DL1, ACTR1A, PPP2CA, MAPK9, HAVCR2, SEC31B, MDN1, PLCB2, OR8I2, DAB2IP, DAP, SHC2, WNT9A, SRSF11, CDK4, SLC66A1, RPS27A, RPS6KA4, POLR2L, TBC1D3C, PIP4P2, WNT11, GRIK1, CHPT1, PECAM1, CCL17, TIMP1, ACAP3, MYOC, PABPC4L, CITED2, RET, SS18, RAC1, RIPK2, RNF125, ZNF45, FOXRED1, COL4A1, ADRB3, SIX4, BABAM2, COX4I2, DDR2, DDX3X, XPOT, PACSIN3, MALT1, TXNRD1, ADAM15, EHMT2, KIT, CCL5, HMGCL, SMG1, CDKN1A, MBD6, TGFB1, NDUFB3, HTR2C, TRIM26, HAPLN4, BMP4, WASF2, ITPKC, MKNK1, IL18BP, TBX5, RNF182, PTPRM, SLITRK6, MESP1, AREG, FOXA1, ZNF43, RBM8A, VPS41, SUMO1, PRKAG3, BDKRB1, PIK3R2, MAPKAP1, MAPRE3, IGL, PKM, PPM1A, ITGAM, LRG1, SLITRK1, AP2M1, DNM3, ZBTB16, ROR2, KRAS, RIPK3, STAT1

Column: DataSheet_1.xlsx-Supplementary_file_1-Unnamed_99
Caption: R-packages limma (28) and clusterProfiler (29) respectively. The gene set libraries for GSEA ( **Supplementary File 1**)  Gene set library for GSEA  Click here for additional data file
Genes (439): HNRNPUL1, SEMA4D, SLC17A2, DVL1, PSMA3, ZC3H12A, TNIP2, ZNF350, CLDN14, BBS9, DIRAS3, SIRT2, WNT8B, TIMP1, IAPP, MTFR2, JAK2, PGRMC1, HOXC10, B3GNT3, SPPL3, ILF3, IRAK1, STYK1, APOA4, DDIT4, SRSF11, MAP7, SHANK3, ANXA7, RPS11, MAPK1, RAC1, SERP1, RANBP2, GPRC5B, RPL23A, WASF3, SKP1, ACP5, PSMG1, IL21, STAT3, NDST1, CNOT10, CDC42, PRSS41, CD63, PIK3CG, YWHAB, CD34, COX7C, CD28, CAMK4, SIX4, PAX6, NOP56, MKNK2, SNU13, BRDT, TGFB2, IRAK2, CTNNB1, OGFR, DIS3L2, MRPS34, FXYD4, U2AF2, TGFBR1, GPR35, DLC1, IKBKG, UFL1, NFX1, RRAS2, LIG4, WNT16, ADORA2B, PYCR2, PPP1R8, LHPP, PPP3CC, PPARG, DEPTOR, CCR7, IKBKB, TCF7L1, AGGF1, THBS1, LRSAM1, HERPUD1, SMC3, ACAP2, RARG, WAC, NPY, CXCR2, VAPB, CD55, PPIA, EIF4EBP1, NDUFB9, CPN1, PIK3CD, ADAM17, F2, PIK3CB, SPCS1, PGM3, GSPT1, TRPC1, GABRR3, LEPROT, WWP1, APLP1, GFRA1, S100A7, NPR1, CDK2, CHCHD5, KGD4, ITPR3, MED17, MMP15, FCER1G, NGF, LMAN1, NMU, UBXN1, WASF2, TLR3, UBA7, RIPK1, TAF13, MRAP, OGN, FPGT-TNNI3K, CDK9, SLU7, WNT4, BRCA1, ITGAM, CDK6, PTCH1, CXCL3, SIN3B, GSK3A, IL6ST, EP300, FAM20B, TBC1D25, HSP90AA1, NUP188, SOD1, USF3, CAMK2D, ATP11B, TRIM21, TBC1D3F, RAD51AP1, PLCB2, AMELX, LMOD3, HIP1, MBD1, EDN1, RHOV, NCR3LG1, RPS6KA1, SGK3, PCYOX1L, MESP1, POLR2E, DDX25, HK1, ENG, EHHADH, FUZ, QPRT, RAB10, NUP42, CHCHD1, CAV2, CTNNBIP1, NDUFB5, SKOR2, CTSL, CSTB, BMP10, YWHAH, SPTBN1, ANG, RET, NEUROD4, DYNC2I2, MYBBP1A, GSDMD, TUBA4A, RYR1, URAD, SRP54, CX3CL1, OR4A15, PTEN, HSPA5, AP3D1, HBEGF, PARP2, U2AF1, GSX1, RIT2, SPTAN1, CD38, PSMB7, RPL36, EGFR, TPK1, NRCAM, AZI2, CCR4, DAAM2, SMARCE1, DAB2IP, MAPK3, ATP5F1D, FGA, ASH2L, XPO7, BMP5, FURIN, HNRNPAB, IL17D, NUP35, BMP3, RAB11A, OR7G1, RPTOR, RAPGEF1, SYCE3, DPH6, HAPLN2, ATP6V0D2, GYPC, PTK2B, AIF1, TGFBR2, PXT1, SHMT1, PIK3CA, SLC25A16, NLRP10, TGFB1, IL7, NDC1, RAB34, P2RY2, SULT1E1, EGLN2, IFNG, ITPR2, EMP3, SMG1, SPTA1, F13A1, LRRK2, RPS27A, RPS6KA3, TMED7, COL4A3, PFKM, ZNF45, SUV39H1, NELL2, PIK3R2, IRAK3, STYXL1, KCNJ2, HAUS7, BTG2, RPL38, SIGIRR, USP22, H2AC21, NEXN, PSMB8, GPAT3, MAPK8, ARF6, TMED4, ENPP2, ITGB1, STAMBPL1, DUSP6, DHRS9, DYNC1H1, FOXA2, HLA-DMB, ANLN, GNGT1, MAPK7, ARRB2, HRAS, PSMA4, NECTIN2, RPS18, TNPO1, MSMO1, RNF34, ZMYM2, ALDH1A1, IL1B, SNX9, PLCB1, MAP3K3, MARK2, STAP1, BMP2, LCP2, NCK1, ARPC2, DSCAML1, BOLA2, ENSA, CCL7, TSC1, PIF1, CCL14, IMPACT, SORT1, OTOR, FLCN, ZNF484, SPDYE3, UBA52, TMOD3, TRIM44, TBC1D5, FMO5, MRPL24, RRAS, ZDHHC8, MECP2, SCN11A, TUBB2A, ANGPTL3, IGLL5, NUP37, SDF4, SMG7, CDK5R1, CDKN2C, POLR2D, ARF1, PTPRO, EIF2AK2, NCOA3, BECN1, ANO6, CCR9, FAM161A, RRP9, COL4A5, CRIP1, NFATC3, VAC14, SLC15A5, PRICKLE1, IGLL1, GCNT2, WARS1, COL5A3, MBD4, TLR4, PIK3R5, PHLPP1, RSRC1, DDB2, CHD1L, PIKFYVE, CDKN2D, SOCS3, C1S, FLNB, ERP29, CCL8, EGLN1, SLC22A11, C1QC, TNF, EMD, ATG5, PIK3R3, JAK3, PPP1R12A, SDHB, CAMK2A, IMPA2, PDPK1, RPL9, ERBB3, TUFM, HLA-DPA1, COL19A1, TTR, ICOSLG, AGO4, HEATR3, ITGA2B, TERT, GUCA1C, AGO2, NPM1, MECOM, NOS3, SRSF9, KIN, NINL, PRKAR2B, ATXN3, SRGAP3, SHC1, PLCB3, GAD2, THOC1, PLA2G1B, DDX19A, RPS10, GAB2, DRD2, CEBPB, CTC1, SIRT1, CDKN1A, SQSTM1, PSMA7, TTC3, EEF1AKMT2, NCAN, ZFP91
